Paper: PMC13721465
Source: Rummagene, which extracts columns of genes from supplementary tables. Genes are given as human symbols even where the study used another organism, and not in the table's order.

Column: 12263_2026_813_MOESM1_ESM.docx-1-Supplemental_Table_3_Transcription_factors_predicted_to_bind_to_enhancer_elements_containing_selected_differential_methylation_sites
Genes (268): NCOR1, NFKBIZ, POLR2A, THAP11, KLF5, RBFOX2, ZFP64, NR2F2, ZNF184, IRF2, ZBTB25, ETS1, RB1, BHLHE40, ZNF398, TRIM22, KDM3A, USF2, ZSCAN29, HDGF, ZBTB20, MXD3, MZF1, CBFA2T3, TCF7L2, BCLAF1, SP7, NFRKB, HDAC2, ZNF24, IKZF2, STAT5A, CTBP1, NANOG, TRIM28, ZNF384, SOX6, SP2, TFAP4, ZNF205, SMARCA4, ZNF48, ZSCAN16, MIER3, FOXA2, ZXDB, ZFP91, PRDM4, ZNF140, ELF3, JUND, ZHX2, FOS, ZBTB17, ZFHX2, ZNF207, ZNF580, NONO, SKIL, FOXP1, PRDM10, FOXA3, ZNF623, HLF, ZNF423, ARID4B, TARDBP, RUNX1, CREM, ZNF366, BCOR, RXRA, MBD2, ZNF600, NR2F1, ZEB2, SMC3, CHD1, HNRNPH1, NBN, SMARCE1, MEIS2, PHF8, ZNF189, MIER1, HNF4A, TBL1XR1, GTF2A2, ZNF843, KMT2B, MTA1, RNF2, NR2F6, ZBTB26, ZNF592, RCOR1, SMAD5, KDM1A, TEAD1, IKZF1, TAL1, RERE, CBX2, CTCF, ZNF10, RBPJ, FOSL2, ZFP69B, ZBTB21, U2AF2, SKI, GATA4, TAF7, BMI1, YY2, ZFP36, NFYC, RARA, NRF1, SREBF1, ARID3A, ATF1, HNRNPL, ZNF654, TEAD3, DPF2, TGIF2, KLF10, ZBTB48, POU5F1, SPI1, KAT8, GATAD2B, KLF1, IKZF5, GLI4, PKNOX1, ZFX, TCF12, MBD1, FOXA1, SUPT5H, NKRF, ZIC2, RELB, MGA, AFF1, MYNN, ZBTB8A, GTF2F1, ZNF335, UBTF, PHF20, NR2C1, MLLT1, ELF1, ZFP37, PBX2, YY1, EP400, EZH2, EP300, SP3, EBF1, ZNF664, BCL11A, ZNF316, ATF7, RAD21, DACH1, REPIN1, ZNF217, TCF7, FOXK2, MTA3, SMAD4, ZBTB2, HIC1, SOX5, SP5, SMARCA5, RBM22, PRDM2, ERF, ZGPAT, MAX, HDAC1, CHD2, ZSCAN23, SOX13, DRAP1, DNMT3B, PPARG, U2AF1, IRF3, ZNF687, PHF21A, RFX5, GLIS2, TBP, XRCC5, ZSCAN9, GMEB1, IRF4, BACH1, ZBTB7A, SAP130, ZNF644, L3MBTL2, SIN3B, HNF1A, ARID1B, MNT, KLF11, GATAD1, GATAD2A, CEBPZ, NFATC1, RFX3, BCL6, ZNF610, ETV6, TAF1, RXRB, ZNF121, ZNF692, ZBTB10, DDX20, HMBOX1, ZBTB6, ZKSCAN1, CBX1, ZNF561, SIN3A, REST, RFX1, AHR, RAD51, DMAP1, SP1, NFIB, MYC, ZBTB33, ZNF341, ZBTB40, PML, ZNF501, MIXL1, USF1, POLR2B, ZBED1, ZNF280C, KDM6A, GLIS1, ZNF511, LARP7, MTA2, OSR2, KLF7, ARNT, KAT7, BRD9, MAZ, RUNX3, NFIC, NUFIP1, EGR2, TRIM25
